Source: Rummagene, which extracts columns of genes from supplementary tables. Genes are given as human symbols even where the study used another organism, and not in the table's order.

Genes (14): ABCB1, ALDH1A1, CCNG2, CD24, CD44, IPO8, KLF4, KLF9, MCL1, NANOG, PROM1, SOX2, STAT3, TBP
Column: 41598_2020_Article_70948.nxml--Gene_name
Caption: Transcription (M-MLV-RT) kit (Promega, Madison, USA). Real-time qPCR analysis was performed on a Stratagene Mx**3**  The table reports the sequences (FW and RV sequence) of the primers used for quantitative real-time PCR (qPCR)STAT3CD133CD44CD24ALDHA1c-mycMcl-1Bcl-XLSurvivinβ-actinABCB1ALDH1A1CCNG2KLF4KLF9IPO8NANOGOCT3/4SOX2TBP

Paper: PMC7434889
